Paper: PMC7353136
Gene lists read by software from the paper's tables and supplementary files (Rummagene). Names were converted to human gene symbols, whatever the organism studied; row order is not kept.

Column: mbc-31-1392-s002.xlsx-Supplemental_Table_6-Unnamed_2
Caption: Click here for additional data file
Genes (9): TAF7, RAD54L2, SUZ12, FOXP1, TP53, MTA2, ARID4A, DIDO1, CXXC1

Column: mbc-31-1392-s002.xlsx-Supplemental_Table_8-Unnamed_2
Caption: Click here for additional data file
Genes (12): SMARCB1, MAP3K7, GADD45A, FBL, WSB2, LEO1, H3C8, INO80B, ZRANB3, H1-6, RAD51, SMARCA4

Column: mbc-31-1392.nxml--High-throughput_screen_results; mbc-31-1392.nxml--Confocal_screen_results
Caption: were confirmed by confocal analysis to have the same effect (compare Table 1 with **Table 2**)  Summary of results from the confocal microscopy screen for a subset of 21 randomly selected genesGene nameMTA2TAF7FOXP1DIDO1SUZ12TP53ARID4ARAD54L2CXXC1MAP3K7FBLRAD51WSB2HIST1H1THIST1H3GZRANB3LEO1SCRAMGADD45ASMARCB1INO80B
Genes (20): INO80B, FOXP1, GADD45A, ARID4A, LEO1, H3C8, RAD51, MTA2, FBL, TAF7, MAP3K7, WSB2, H1-6, CXXC1, DIDO1, ZRANB3, SMARCB1, RAD54L2, TP53, SUZ12
